Paper: PMC9618704
Gene lists read by software from the paper's tables and supplementary files (Rummagene). Names were converted to human gene symbols, whatever the organism studied; row order is not kept.

Column: fped-10-927885.nxml--m6A-related_genes
Caption: The correlation between m6A-related genes and targeted lncRNAsRBM15YTHDC2LRPPRCHNRNPCMETTL3FTOMETTL14
Genes (7): RBM15, YTHDC2, METTL3, METTL14, LRPPRC, FTO, HNRNPC
